Gene lists read by software from the paper's tables and supplementary files (Rummagene). Names were converted to human gene symbols, whatever the organism studied; row order is not kept.

Genes (14): AIF1 ALOX5AP C5AR1 CD3D CD3G CEBPB COL1A2 EBF1 IGFBP7 LSP1 NKG7 PLTP RGS1 RGS5
Column: 41467_2024_48637_MOESM6_ESM.xlsx-Figure_S3G-Unnamed_0

Paper: PMC11130309
